Paper: PMC12855823
Source: Rummagene, which extracts columns of genes from supplementary tables. Genes are given as human symbols even where the study used another organism, and not in the table's order.

Column: 41598_2025_34035_MOESM1_ESM.docx-1-Gene
Genes (135): TNFAIP6 IFITM3 BATF3 PLAAT3 PXDC1 VKORC1 PTGS2 MS4A7 OTOA FST DLC1 NFIL3 CYP19A1 STEAP4 MAFF S100A8 TGFBI CCDC71L HSPA6 SPHK1 HLA-DMB TPGS1 DCUN1D3 TBX3 ARID5B SRPX ADAMTS4 C1QA NRP1 C1R RASL10B SPMIP1 TWIST2 C16orf46 ANGPTL4 TREM1 LMCD1 BEST1 S100A12 IL6 CH25H CCN1 C11orf96 DUSP1 PTH1R CEBPB SLX9 THBS2 HOMER3 CBR3 AMOTL2 HOMER1 TMEM132C SERPINH1 CDO1 MAGEL2 NNMT NFE2 ADRB1 SNAI1 TMEM45A ASPNAT C17orf107 COLEC11 HIC1 JUNB ZNF460 ECHDC3 ARSI SPON2 OSR1 SPINK6 FTL MYL3 P4HA3 EVA1B PYGL SVEP1 CXCL2 MYC F8 XIRP1 GALR2 COL1A1 VIM PLIN2 EBF3 CLCF1 SIX2 HTRA3 SERPINE1 CTSL S100A9 SLC2A3 THBS1 FUNDC2 CIDEA FAP LILRA6 VMO1 FNDC4 PDPN FGF7 CCL2 COLEC12 COL3A1 CREM PANX1 CCN2 SRPX2 SOCS3 HGF TFPI2 APOLD1 MAST4 SNTB1 SOD2 ISLR LDHC ADAMTS12 ABL2 GNG11 FAM20C PNRC1 ANXA1 RNF227 ODAD3 RGS16 OR51E2 IGFBP4 TNFSF9 KCNE1 SAA1 CBARP MATN3

Column: 41598_2025_34035_MOESM1_ESM.docx-2-Gene
Genes (29): SFTPA2 TTLL6 FIBCD1 UNC5B PRAC1 PLEKHS1 SULT1C2 CENPO ISL1 DIAPH3 SEMA4G MT-CO1 STARD5 GLDN NAA40 TICRR ARID3B HECTD3 NLRC5 CENPE MT-ND6 H3C6 XRCC3 CRACR2A ATP2A3 UNC5CL KLLN SLC15A1 NAPSA
